Paper: PMC11256078
Gene lists read by software from the paper's tables and supplementary files (Rummagene). Names were converted to human gene symbols, whatever the organism studied; row order is not kept.

Column: ao4c04409.nxml-Table_6-P; ao4c04409.nxml-Table_7-P; ao4c04409.nxml-Table_8-P; ao4c04409.nxml-Table_9-P; ao4c04409.nxml-Table_10-P; and 31 more
Genes (5): HP, INSR, NR3C2, OCA2, VCL
